Paper: PMC9615040
Gene lists read by software from the paper's tables and supplementary files (Rummagene). Names were converted to human gene symbols, whatever the organism studied; row order is not kept.

Column: mmc1.docx-0-Target
Caption: Hwang_et_al_clean_Supplemental_information_final.docx
Genes (6): CCL22, CD163, CD209, CXCL10, IL6, MRC1
